Source: Rummagene, which extracts columns of genes from supplementary tables. Genes are given as human symbols even where the study used another organism, and not in the table's order.

Genes (5): ERMAP, FMOD, LIPG, PAEP, PPP1R3A
Column: TCMJ-35-78.nxml--Subitems; TCMJ-35-78.nxml--Standardized_score
Caption: The results of simple and multiple linear regressions are presented in **Table 3**  Regression analysis of the association of small for gestational age and Chinese Child Developmental Inventory performanceGMFMCCELSHPSSCGD

Paper: PMC9972930
